Source: Rummagene, which extracts columns of genes from supplementary tables. Genes are given as human symbols even where the study used another organism, and not in the table's order.

Genes (1944): A1BG, AAMDC, AARSD1, ABHD14B, ABL1, ABO, ACAA1, ACADM, ACADSB, ACAN, ACE, ACHE, ACOT13, ACOX1, ACP1, ACP5, ACP6, ACRBP, ACRV1, ACTA2, ACVRL1, ACY1, ACY3, ACYP1, ADA, ADA2, ADAM12, ADAM15, ADAM22, ADAM23, ADAM8, ADAM9, ADAMTS1, ADAMTS13, ADAMTS15, ADAMTS16, ADAMTS4, ADAMTS8, ADAMTSL2, ADAMTSL4, ADAMTSL5, ADD1, ADGRB3, ADGRD1, ADGRE1, ADGRE2, ADGRE5, ADGRG1, ADH1B, ADH4, ADIPOQ, ADM, AFAP1, AFM, AFP, AGR2, AGRN, AGRP, AGT, AGXT, AHCY, AHNAK, AHNAK2, AHSG, AHSP, AIF1L, AKAP12, AKR1B1, AKR1C4, AKR7L, AKT3, ALCAM, ALDH1A1, ALDH3A1, ALDH5A1, ALPP, AMBN, AMBP, AMFR, AMIGO1, AMIGO2, AMN, AMOTL2, AMPD3, AMY2A, AMY2B, ANG, ANGPT1, ANGPT2, ANGPTL1, ANGPTL2, ANGPTL3, ANGPTL4, ANGPTL7, ANKMY2, ANKRD54, ANPEP, ANXA10, ANXA11, ANXA2, ANXA3, ANXA4, ANXA5, AOC1, AOC3, AP1G2, AP3B1, APBB1IP, APCS, APEX1, APOA1, APOA2, APOA4, APOBR, APOC1, APOD, APOE, APOF, APOH, APOL1, APP, APPL2, APRT, ARB2A, AREG, ARFIP1, ARG1, ARG2, ARHGAP25, ARHGAP45, ARHGEF10, ARHGEF5, ARL2BP, ARSA, ARSB, ART3, ART5, ASAH1, ASAH2, ASGR1, ASGR2, ASPN, ASPSCR1, ASRGL1, ATOX1, ATP5IF1, ATRAID, ATRN, ATXN10, ATXN2L, ATXN3, AXIN1, AXL, AZU1, B3GNT7, B4GALT1, B4GAT1, BACC1, BACH1, BAG3, BAIAP2, BAMBI, BANK1, BCAM, BCAN, BCAT1, BCHE, BCL2, BCL2L15, BCR, BDNF, BGLAP, BID, BIN2, BLMH, BLNK, BLVRB, BMP10, BMP6, BMPER, BNIP3L, BOC, BOLA1, BPIFA2, BPIFB1, BPIFB2, BRSK2, BSG, BST1, BST2, BTC, BTD, BTN1A1, BTN2A1, BTN3A2, C19orf12, C1QA, C1QL2, C1QTNF1, C1QTNF5, C1QTNF6, C1QTNF9, C1R, C1RL, C1S, C1orf116, C1orf56, C2CD2L, C2orf69, C3, C4BPB, C5, C6orf58, C7, C8B, C9, CA1, CA11, CA12, CA13, CA14, CA2, CA3, CA4, CA5A, CA6, CA9, CACNB3, CACYBP, CALB1, CALB2, CALCA, CALCB, CALCOCO1, CALCOCO2, CAMKK1, CANT1, CAPG, CAPN3, CAPS, CARHSP1, CASP1, CASP10, CASP3, CASP7, CASP8, CASP9, CAT, CBLIF, CBLN4, CBS, CC2D1A, CCDC134, CCDC50, CCDC80, CCL11, CCL13, CCL14, CCL15, CCL16, CCL17, CCL18, CCL19, CCL2, CCL20, CCL21, CCL22, CCL23, CCL24, CCL25, CCL26, CCL27, CCL28, CCL3, CCL4, CCL5, CCL7, CCL8, CCN1, CCN2, CCN3, CCN4, CCN5, CCS, CD101, CD109, CD14, CD160, CD164, CD164L2, CD177, CD1C, CD200, CD200R1, CD207, CD209, CD22, CD226, CD244, CD248, CD27, CD274, CD276, CD28, CD2AP, CD300A, CD300C, CD300E, CD300LF, CD300LG, CD302, CD33, CD34, CD36, CD38, CD4, CD40, CD46, CD48, CD5, CD55, CD58, CD59, CD5L, CD6, CD7, CD70, CD72, CD74, CD79B, CD80, CD83, CD84, CD86, CD8A, CDA, CDC27, CDCP1, CDH1, CDH15, CDH17, CDH2, CDH23, CDH3, CDH5, CDH6, CDHR1, CDHR2, CDHR5, CDKN1A, CDNF, CDON, CEACAM1, CEACAM16, CEACAM19, CEACAM20, CEACAM21, CEACAM5, CEACAM6, CEACAM8, CEBPB, CELA2A, CELA3A, CELSR2, CEMIP2, CENPF, CEP112, CEP152, CEP170, CEP20, CEP43, CEP85, CERT1, CES1, CES2, CES3, CETN3, CFD, CFH, CFHR2, CFHR4, CFHR5, CFI, CGA, CGREF1, CHAC2, CHAD, CHCHD10, CHCHD6, CHGA, CHGB, CHI3L1, CHIT1, CHL1, CHLSN, CHMP1A, CHMP6, CHRDL2, CIAPIN1, CILP, CIT, CKAP4, CLEC10A, CLEC11A, CLEC12A, CLEC14A, CLEC1A, CLEC1B, CLEC3B, CLEC4G, CLEC4M, CLEC5A, CLEC7A, CLGN, CLIC5, CLIP2, CLMP, CLPS, CLSTN2, CLSTN3, CLU, CLUL1, CMC1, CNDP1, CNP, CNPY4, CNTN1, CNTN2, CNTN3, CNTN4, CNTN5, CNTNAP2, CNTNAP4, COCH, COL15A1, COL18A1, COL1A1, COL24A1, COL28A1, COL2A1, COL3A1, COL4A1, COL5A1, COL6A3, COL9A1, COLEC12, COMMD1, COMP, COMT, COQ7, CPA1, CPA2, CPA4, CPB1, CPB2, CPE, CPM, CPOX, CPPED1, CPQ, CPTP, CPVL, CPXM1, CPXM2, CR1, CR2, CRACR2A, CRADD, CREG1, CRELD1, CRELD2, CRH, CRHBP, CRIM1, CRIP2, CRIPTO, CRISP2, CRISP3, CRNN, CRTAC1, CRTAM, CRYBB1, CRYGD, CRYM, CRYZL1, CSF1, CSF1R, CSF2, CSF2RB, CSF3, CSF3R, CSPG4, CST1, CST3, CST5, CST6, CST7, CSTB, CTBS, CTF1, CTHRC1, CTRB1, CTRC, CTRL, CTSB, CTSC, CTSD, CTSE, CTSF, CTSH, CTSL, CTSO, CTSS, CTSV, CTSZ, CWC15, CX3CL1, CXADR, CXCL1, CXCL10, CXCL11, CXCL12, CXCL13, CXCL14, CXCL16, CXCL17, CXCL5, CXCL6, CXCL8, CXCL9, CYB5R2, CYTL1, DAG1, DAPK2, DAPP1, DARS1, DBH, DBI, DBN1, DBNL, DCBLD2, DCC, DCN, DCTD, DCTPP1, DCXR, DDAH1, DDC, DDHD2, DDI2, DDT, DECR1, DGCR6, DHRS4L2, DKK1, DKK3, DKK4, DKKL1, DLK1, DLL1, DMP1, DNAJA4, DNAJB1, DNAJB14, DNAJB6, DNAJC21, DNAJC6, DNER, DNM1, DNMBP, DNPEP, DNPH1, DOC2B, DOK2, DPEP1, DPEP2, DPP10, DPP4, DPP6, DPP7, DPT, DPY30, DRAXIN, DRC8, DSC2, DSCAM, DSG2, DSG3, DSG4, DTD1, DTNB, DTX3, DTYMK, DUSP29, DYNLT1, EBAG9, ECE1, ECHDC3, ECHS1, ECI2, ECM1, EDAR, EDDM3B, EDF1, EDIL3, EDN1, EFCAB14, EFEMP1, EFHD1, EFNA1, EFNA4, EGF, EGFL7, EGFLAM, EGFR, EGLN1, EHBP1, EHD3, EIF2AK2, EIF2AK3, EIF4G3, EIF5, ELN, ELOA, ENAH, ENDOU, ENG, ENO1, ENO2, ENO3, ENPEP, ENPP2, ENPP5, ENPP6, ENPP7, ENSA, ENTPD2, ENTPD5, ENTPD6, ENTR1, EPGN, EPHA1, EPHA2, EPHA4, EPHB4, EPHB6, EPHX2, EPO, EPPK1, EPS8L2, ERBB2, ERBB3, ERBB4, ERC2, EREG, ERI1, ERMAP, ERN1, ERP44, ESAM, ESM1, ESYT2, EVI5, EXTL1, EZR, F10, F11, F11R, F12, F13B, F2, F2R, F3, F7, FABP1, FABP2, FABP3, FABP4, FABP5, FABP6, FABP9, FADD, FAM13A, FAM171B, FAM20A, FAM3B, FAM3C, FAM3D, FAP, FARSA, FAS, FASLG, FBLN2, FBN2, FBP1, FCAMR, FCAR, FCER1A, FCER2, FCGR2A, FCGR2B, FCGR3B, FCN1, FCN2, FCRL1, FCRL2, FCRL3, FCRL5, FCRL6, FCRLB, FDX1, FES, FETUB, FGA, FGF2, FGF21, FGF23, FGF5, FGFBP1, FGFBP2, FGFBP3, FGFR2, FGFR4, FGL1, FGR, FHIT, FIS1, FKBP1B, FKBP4, FKBP5, FKBP7, FLRT2, FLT3, FLT3LG, FLT4, FN1, FNDC1, FNTA, FOLH1, FOLR1, FOLR2, FOLR3, FOXJ3, FOXO1, FRZB, FSHB, FST, FSTL1, FSTL3, FTCD, FUCA1, FUOM, FURIN, FUT8, FXN, FXYD5, GAL, GALNT10, GALNT2, GALNT3, GALNT5, GALNT7, GART, GAS2, GAS6, GASK1A, GATD3, GBP1, GBP2, GBP4, GC, GCHFR, GCLM, GCNT1, GDF15, GDNF, GFAP, GFER, GFRA1, GFRA2, GFRA3, GFRAL, GGACT, GGCT, GGH, GGT1, GGT5, GHR, GHRL, GIMAP7, GIMAP8, GIP, GIPC2, GIPC3, GIT1, GLB1, GLO1, GLRX, GLRX5, GLT8D2, GM2A, GMFG, GMPR, GMPR2, GNAS, GNLY, GNPDA1, GNPDA2, GOLGA3, GOLM2, GORASP2, GOT1, GP1BA, GP1BB, GP2, GP5, GP6, GPA33, GPC1, GPC5, GPD1, GPHA2, GPIHBP1, GPNMB, GPR158, GPR15LG, GPR37, GPRC5C, GRAP2, GRHPR, GRIK2, GRK5, GRN, GRP, GRPEL1, GSN, GSR, GSTA1, GSTA3, GSTM4, GSTP1, GSTT2B, GUCA2A, GUSB, GZMA, GZMB, GZMH, HADH, HAGH, HAVCR1, HAVCR2, HBEGF, HBQ1, HBZ, HCLS1, HDDC2, HDGF, HDGFL2, HEBP1, HEG1, HEXIM1, HGF, HGFAC, HIP1, HIP1R, HJV, HMBS, HMCN2, HMOX1, HMOX2, HNMT, HPCAL1, HPGDS, HPSE, HRC, HRG, HS1BP3, HS3ST3B1, HS6ST1, HSBP1, HSD17B14, HSDL2, HSPA2, HSPB1, HSPB6, HSPG2, HYAL1, HYOU1, ICAM1, ICAM2, ICAM3, ICAM4, ICAM5, ICOSLG, IDI2, IDO1, IDUA, IFI30, IFIT3, IFNAR1, IFNG, IFNGR1, IFNGR2, IFNL1, IFNLR1, IGDCC4, IGF1R, IGF2R, IGFBP1, IGFBP2, IGFBP3, IGFBP4, IGFBP6, IGFBP7, IGFBPL1, IGHMBP2, IGSF21, IGSF3, IGSF8, IGSF9, IL10, IL10RA, IL10RB, IL12RB1, IL15RA, IL16, IL17C, IL17D, IL17F, IL17RA, IL17RB, IL18, IL18BP, IL18R1, IL19, IL1R1, IL1R2, IL1RAP, IL1RN, IL20RB, IL22, IL22RA1, IL2RA, IL31RA, IL32, IL33R, IL34, IL36A, IL36G, IL36R, IL4R, IL5RA, IL6R, IL6ST, IL7, IL7R, IMMT, IMPA1, ING1, INHBB, INHBC, INPP1, INPP5D, INSL4, INSL5, INSR, IPCEF1, IQGAP2, IRAK4, ISLR2, ISM1, IST1, ITGA11, ITGA2, ITGA5, ITGA6, ITGAL, ITGAM, ITGAV, ITGB2, ITGB5, ITGB6, ITGB7, ITGBL1, ITIH1, ITIH3, ITIH4, ITIH5, ITPA, ITPR1, JAM2, JAM3, JPT2, KAZALD1, KDR, KEL, KHK, KIAA0319, KIF1C, KIFBP, KIR2DL3, KIR2DS4, KIR3DL1, KIR3DL2, KIRREL2, KIT, KITLG, KLB, KLK1, KLK10, KLK11, KLK12, KLK13, KLK14, KLK15, KLK3, KLK4, KLK6, KLK7, KLK8, KLKB1, KLRB1, KLRD1, KLRF1, KLRK1, KRT18, KRT19, KRT5, KYAT1, KYNU, LACRT, LACTB2, LAG3, LAIR1, LAIR2, LAMA4, LAMB1, LAMP1, LAMP3, LAP3, LAT, LAT2, LATS1, LAYN, LBP, LCAT, LCN15, LCN2, LCP1, LDLR, LDLRAP1, LECT2, LEFTY2, LEPR, LGALS1, LGALS3, LGALS3BP, LGALS4, LGALS8, LGALS9, LGMN, LHB, LHPP, LIF, LIFR, LILRA2, LILRA5, LILRA6, LILRB1, LILRB2, LILRB4, LILRB5, LIPF, LMNB1, LMNB2, LMOD1, LONP1, LPA, LPCAT2, LPL, LPO, LRCH4, LRG1, LRIG1, LRIG3, LRP11, LRPAP1, LRRC25, LRRC37A2, LRRC38, LRRFIP1, LRRN1, LRTM2, LSP1, LTA4H, LTBP2, LTBP3, LTBR, LUZP2, LXN, LY6D, LY75, LY9, LY96, LYAR, LYPD3, LYPD8, LYSMD3, LYVE1, LYZL2, LZTFL1, MAD1L1, MAMDC2, MAMDC4, MAN1A2, MAN2B2, MANF, MANSC4, MAP2, MAP2K1, MAP4K5, MAPK13, MAPK9, MAPKAPK2, MARCO, MASP1, MATN2, MATN3, MAVS, MAX, MB, MBL2, MCAM, MCEE, MCEMP1, MCFD2, MDGA1, MDH1, MDK, MECR, MEGF10, MEGF11, MEGF9, MELTF, MEP1A, MEP1B, MEPE, MERTK, MESD, MET, METAP1D, MFAP4, MFGE8, MGLL, MGMT, MIA, MICALL2, MIF, MILR1, MINDY1, MINK1, MITD1, MLN, MME, MMP1, MMP10, MMP12, MMP13, MMP3, MMP7, MMP8, MMP9, MMUT, MNDA, MOCS2, MPHOSPH8, MPI, MPO, MRC1, MRI1, MSLN, MSMB, MSR1, MSRA, MST1, MSTN, MTHFD2, MTHFSD, MTIF3, MTR, MTSS1, MTUS1, MUC13, MUC16, MUC2, MVK, MXRA8, MYBPC2, MYDGF, MYO9B, MYOC, MYOM2, MYOM3, MZB1, NAA80, NAAA, NADK, NAGA, NAGK, NAGPA, NAMPT, NAP1L4, NAPRT, NBL1, NCAM1, NCAM2, NCAN, NCF2, NCR1, NCR3LG1, NCS1, NECTIN1, NECTIN2, NECTIN4, NELL1, NELL2, NEO1, NEXN, NFASC, NFATC1, NFE2, NFKB1, NFKBIE, NFU1, NHERF1, NHERF2, NHLRC3, NID1, NID2, NINJ1, NIT1, NIT2, NME3, NMI, NMNAT1, NOMO1, NOS1, NOS2, NOS3, NOTCH1, NOTCH2, NOTCH3, NPC2, NPDC1, NPHS1, NPL, NPPB, NPPC, NPTX1, NPTX2, NPTXR, NPY, NRCAM, NRP1, NRP2, NRTN, NSFL1C, NT5C, NT5C3A, NT5E, NTF3, NTRK2, NTRK3, NUB1, NUCB2, NUDT16, NUDT2, NUDT5, NUMB, NXPH3, OBP2B, OCLN, ODAM, OGA, OGFR, OGN, OLFM4, OLR1, OMD, OMG, OMP, OPLAH, OPTC, ORM1, OSCAR, OSM, OSMR, OSTN, OTOA, OXCT1, OXT, P4HB, PACS2, PADI2, PADI4, PAEP, PAFAH2, PAG1, PALM, PALM2AKAP2, PAM, PAMR1, PAPPA, PARD3, PARK7, PARP1, PAXX, PBLD, PBXIP1, PCBD1, PCBP2, PCDH1, PCDH12, PCDH17, PCDH7, PCDH9, PCDHB15, PCOLCE, PCSK7, PCSK9, PDCD1, PDCD1LG2, PDCD5, PDCD6, PDE5A, PDGFA, PDGFC, PDGFRA, PDGFRB, PDIA3, PDIA4, PDIA5, PDLIM7, PDZD2, PDZK1, PEAR1, PEBP1, PECAM1, PECR, PENK, PEPD, PER3, PF4, PFKFB2, PGA4, PGD, PGF, PGLYRP1, PGLYRP2, PGLYRP4, PHACTR2, PHLDB1, PHYKPL, PI16, PI3, PIBF1, PIGR, PIK3AP1, PIK3IP1, PILRA, PILRB, PINLYP, PKD1, PKD2, PKLR, PKN3, PLA2G10, PLA2G15, PLA2G1B, PLA2G2A, PLA2G4A, PLA2G7, PLAT, PLAU, PLAUR, PLB1, PLCB2, PLEKHO1, PLG, PLIN3, PLPBP, PLSCR3, PLTP, PLXDC1, PLXDC2, PLXNA4, PLXNB2, PM20D1, PMM2, PMS1, PMVK, PNLIPRP1, PNLIPRP2, PNMA1, PODXL, PODXL2, POMC, PON1, PON2, PON3, POSTN, PPCDC, PPIE, PPL, PPM1F, PPME1, PPP1R14A, PPP1R14D, PPP2R5A, PRAP1, PRCP, PRDX1, PRDX2, PRDX3, PRDX5, PRDX6, PRELP, PRG2, PRG3, PRKAB1, PRKAR2A, PRKD2, PRKG1, PRND, PROC, PROCR, PROK1, PROS1, PRR4, PRRT3, PRSS2, PRSS22, PRSS27, PRSS53, PRSS8, PRTFDC1, PRTG, PRTN3, PSAP, PSAPL1, PSCA, PSG1, PSMD9, PSME1, PSME2, PSMG4, PSRC1, PSTPIP2, PTGDS, PTGES2, PTGR1, PTH1R, PTK7, PTN, PTPRB, PTPRC, PTPRF, PTPRH, PTPRK, PTPRM, PTPRN2, PTPRR, PTPRS, PTPRZ1, PTS, PTX3, PVALB, PVR, PXDNL, PXN, PYDC1, PYY, PZP, QDPR, QPCT, QSOX1, RAB11FIP3, RAB2B, RAB44, RAB6A, RABEP1, RABEPK, RABGAP1L, RAD23B, RALB, RALY, RANBP1, RAPGEF2, RARRES1, RARRES2, RASSF2, RBKS, RBM17, RBP1, RBP2, RBP5, RBP7, RBPMS2, RECK, REEP4, REG1A, REG1B, REG3A, REG3G, REG4, RELT, REN, RET, RETN, RGMA, RGMB, RHOC, RIDA, RIGI, RILP, RILPL2, RLN2, RNASE1, RNASE10, RNASE3, RNASE4, RNASE6, RNASEH2A, RNASET2, RNF149, RNF43, ROBO1, ROBO2, ROBO4, ROR1, RPA2, RPE, RPL14, RRM2, RRM2B, RSPO1, RSPO3, RTBDN, RTN4IP1, RTN4R, RWDD1, S100A11, S100A12, S100A13, S100A14, S100A16, S100A3, S100A4, S100P, SAA4, SAMD9L, SAT2, SAXO6, SBSN, SCAMP3, SCARA5, SCARB2, SCARF1, SCARF2, SCG2, SCG3, SCGB1A1, SCGB3A1, SCGB3A2, SCGN, SCLY, SCN4B, SCP2, SCPEP1, SCRG1, SCRN1, SDC1, SDC4, SDCCAG8, SDHB, SDK2, SEC31A, SEL1L, SELE, SELENOP, SELL, SELP, SELPLG, SEMA4D, SEMA6C, SEMA7A, SEPTIN8, SEPTIN9, SERPINA1, SERPINA11, SERPINA12, SERPINA3, SERPINA4, SERPINA5, SERPINA6, SERPINA9, SERPINB1, SERPINB5, SERPINB6, SERPINB8, SERPINB9, SERPINC1, SERPIND1, SERPINE1, SERPINE2, SERPINF1, SERPINF2, SERPING1, SERPINH1, SERPINI1, SERPINI2, SESTD1, SETMAR, SEZ6, SEZ6L, SEZ6L2, SF3B4, SFRP1, SFRP4, SFTPA1, SFTPA2, SFTPD, SGSH, SH2B3, SH3BP1, SH3GLB2, SHBG, SHH, SHISA5, SHMT1, SHPK, SIAE, SIGLEC1, SIGLEC10, SIGLEC6, SIGLEC7, SIGLEC8, SIGLEC9, SIL1, SIRPA, SIRPB1, SIRT2, SKAP1, SLA2, SLAMF1, SLAMF6, SLAMF7, SLAMF8, SLC16A1, SLC27A4, SLC39A14, SLC39A5, SLC4A1, SLIT2, SLITRK1, SLITRK6, SLMAP, SLURP1, SMAD3, SMARCA2, SMOC1, SMOC2, SMPD1, SMPD3, SMPDL3A, SNAP25, SNAP29, SNCA, SNCG, SNED1, SNX15, SNX18, SNX2, SNX9, SOD1, SOD3, SORBS1, SORCS2, SORD, SORT1, SOST, SPAG1, SPARC, SPARCL1, SPESP1, SPINK1, SPINK2, SPINK4, SPINK5, SPINK6, SPINK8, SPINT1, SPINT2, SPINT3, SPOCK1, SPON1, SPON2, SPP1, SPRED2, SPRR3, SPRY2, SPTLC1, SRP14, SSC4D, SSC5D, ST13, ST3GAL1, ST6GAL1, STAB2, STAMBP, STAT2, STC1, STC2, STK4, STX16, STX4, STX7, STX8, STXBP1, SUGP1, SULT1A1, SULT2A1, SUMF1, SUMF2, SUOX, SUSD1, SUSD2, SUSD4, SUSD5, SV2A, SWAP70, TAB2, TACC3, TACSTD2, TAFA5, TALDO1, TANK, TARBP2, TBC1D17, TBC1D23, TBCA, TBCB, TBCC, TCL1A, TCN1, TCN2, TCTN3, TDP1, TDRKH, TEF, TEK, TEX101, TF, TFF1, TFF2, TFF3, TFPI, TFPI2, TFRC, TG, TGFA, TGFB1, TGFB2, TGFBI, TGFBR1, TGFBR2, TGFBR3, TGM2, TGOLN2, THBD, THBS2, THBS4, THOP1, THPO, THSD1, THTPA, THY1, TIE1, TIGAR, TIGIT, TIMD4, TIMM10, TIMP2, TIMP3, TIMP4, TINAGL1, TIPE2, TJAP1, TK1, TLR1, TLR3, TLR4, TMED8, TMEM106A, TMEM132A, TMEM25, TMPRSS11D, TMPRSS15, TMPRSS5, TMSB10, TNC, TNFAIP2, TNFAIP8, TNFRSF10A, TNFRSF10B, TNFRSF10C, TNFRSF11A, TNFRSF11B, TNFRSF12A, TNFRSF13B, TNFRSF13C, TNFRSF14, TNFRSF17, TNFRSF19, TNFRSF1A, TNFRSF1B, TNFRSF21, TNFRSF4, TNFRSF6B, TNFRSF8, TNFRSF9, TNFSF10, TNFSF11, TNFSF12, TNFSF13, TNFSF13B, TNFSF14, TNFSF8, TNIP1, TNN, TNR, TOP2B, TOR1AIP1, TP53, TP53I3, TPK1, TPMT, TPP1, TPPP3, TPSAB1, TPSD1, TRAF2, TRDMT1, TREH, TREM2, TREML2, TRIM21, TRIM25, TRIM5, TRIM58, TSC22D1, TSPAN1, TSPAN15, TSPAN8, TSPYL1, TST, TTF2, TTR, TWF2, TXN, TXNDC15, TXNDC5, TXNDC9, TXNRD1, TYMP, TYRO3, TYRP1, UBAC1, UBE2L6, ULBP2, UMOD, UNC5D, UNG, UPB1, UROD, UROS, USP28, USP8, UXS1, VAMP5, VAMP8, VASH1, VASN, VAT1, VAV3, VCAM1, VCAN, VCPKMT, VEGFA, VEGFB, VEGFC, VGF, VIT, VMO1, VNN1, VNN2, VPS4B, VSIG10, VSIG10L, VSIG2, VSIR, VSNL1, VSTM1, VSTM2L, VTCN1, VTI1A, VWA1, VWC2, VWC2L, VWF, WARS1, WASF1, WASF3, WASHC3, WFDC1, WFDC12, WFDC2, WFIKKN1, WFIKKN2, WIF1, WNT9A, WWP2, XCL1, XRCC4, YAP1, YES1, YJU2, YOD1, ZBP1, ZBTB16, ZBTB17, ZFYVE19, ZP3, ZPR1
Column: 12916_2025_3848_MOESM1_ESM.xlsx-S6-Table_S6_The_genes_plasma_protein_in_whole_blood_for_UKBPPP

Genes (1944): A1BG, AAMDC, AARSD1, ABHD14B, ABL1, ABO, ACAA1, ACADM, ACADSB, ACAN, ACE, ACHE, ACOT13, ACOX1, ACP1, ACP5, ACP6, ACRBP, ACRV1, ACTA2, ACVRL1, ACY1, ACY3, ACYP1, ADA, ADA2, ADAM12, ADAM15, ADAM22, ADAM23, ADAM8, ADAM9, ADAMTS1, ADAMTS13, ADAMTS15, ADAMTS16, ADAMTS4, ADAMTS8, ADAMTSL2, ADAMTSL4, ADAMTSL5, ADD1, ADGRB3, ADGRD1, ADGRE1, ADGRE2, ADGRE5, ADGRG1, ADH1B, ADH4, ADIPOQ, ADM, AFAP1, AFM, AFP, AGR2, AGRN, AGRP, AGT, AGXT, AHCY, AHNAK, AHNAK2, AHSG, AHSP, AIF1L, AKAP12, AKR1B1, AKR1C4, AKR7L, AKT3, ALCAM, ALDH1A1, ALDH3A1, ALDH5A1, ALPP, AMBN, AMBP, AMFR, AMIGO1, AMIGO2, AMN, AMOTL2, AMPD3, AMY2A, AMY2B, ANG, ANGPT1, ANGPT2, ANGPTL1, ANGPTL2, ANGPTL3, ANGPTL4, ANGPTL7, ANKMY2, ANKRD54, ANPEP, ANXA10, ANXA11, ANXA2, ANXA3, ANXA4, ANXA5, AOC1, AOC3, AP1G2, AP3B1, APBB1IP, APCS, APEX1, APOA1, APOA2, APOA4, APOBR, APOC1, APOD, APOE, APOF, APOH, APOL1, APP, APPL2, APRT, ARB2A, AREG, ARFIP1, ARG1, ARG2, ARHGAP25, ARHGAP45, ARHGEF10, ARHGEF5, ARL2BP, ARSA, ARSB, ART3, ART5, ASAH1, ASAH2, ASGR1, ASGR2, ASPN, ASPSCR1, ASRGL1, ATOX1, ATP5IF1, ATRAID, ATRN, ATXN10, ATXN2L, ATXN3, AXIN1, AXL, AZU1, B3GNT7, B4GALT1, B4GAT1, BACC1, BACH1, BAG3, BAIAP2, BAMBI, BANK1, BCAM, BCAN, BCAT1, BCHE, BCL2, BCL2L15, BCR, BDNF, BGLAP, BID, BIN2, BLMH, BLNK, BLVRB, BMP10, BMP6, BMPER, BNIP3L, BOC, BOLA1, BPIFA2, BPIFB1, BPIFB2, BRSK2, BSG, BST1, BST2, BTC, BTD, BTN1A1, BTN2A1, BTN3A2, C19orf12, C1QA, C1QL2, C1QTNF1, C1QTNF5, C1QTNF6, C1QTNF9, C1R, C1RL, C1S, C1orf116, C1orf56, C2CD2L, C2orf69, C3, C4BPB, C5, C6orf58, C7, C8B, C9, CA1, CA11, CA12, CA13, CA14, CA2, CA3, CA4, CA5A, CA6, CA9, CACNB3, CACYBP, CALB1, CALB2, CALCA, CALCB, CALCOCO1, CALCOCO2, CAMKK1, CANT1, CAPG, CAPN3, CAPS, CARHSP1, CASP1, CASP10, CASP3, CASP7, CASP8, CASP9, CAT, CBLIF, CBLN4, CBS, CC2D1A, CCDC134, CCDC50, CCDC80, CCL11, CCL13, CCL14, CCL15, CCL16, CCL17, CCL18, CCL19, CCL2, CCL20, CCL21, CCL22, CCL23, CCL24, CCL25, CCL26, CCL27, CCL28, CCL3, CCL4, CCL5, CCL7, CCL8, CCN1, CCN2, CCN3, CCN4, CCN5, CCS, CD101, CD109, CD14, CD160, CD164, CD164L2, CD177, CD1C, CD200, CD200R1, CD207, CD209, CD22, CD226, CD244, CD248, CD27, CD274, CD276, CD28, CD2AP, CD300A, CD300C, CD300E, CD300LF, CD300LG, CD302, CD33, CD34, CD36, CD38, CD4, CD40, CD46, CD48, CD5, CD55, CD58, CD59, CD5L, CD6, CD7, CD70, CD72, CD74, CD79B, CD80, CD83, CD84, CD86, CD8A, CDA, CDC27, CDCP1, CDH1, CDH15, CDH17, CDH2, CDH23, CDH3, CDH5, CDH6, CDHR1, CDHR2, CDHR5, CDKN1A, CDNF, CDON, CEACAM1, CEACAM16, CEACAM19, CEACAM20, CEACAM21, CEACAM5, CEACAM6, CEACAM8, CEBPB, CELA2A, CELA3A, CELSR2, CEMIP2, CENPF, CEP112, CEP152, CEP170, CEP20, CEP43, CEP85, CERT1, CES1, CES2, CES3, CETN3, CFD, CFH, CFHR2, CFHR4, CFHR5, CFI, CGA, CGREF1, CHAC2, CHAD, CHCHD10, CHCHD6, CHGA, CHGB, CHI3L1, CHIT1, CHL1, CHLSN, CHMP1A, CHMP6, CHRDL2, CIAPIN1, CILP, CIT, CKAP4, CLEC10A, CLEC11A, CLEC12A, CLEC14A, CLEC1A, CLEC1B, CLEC3B, CLEC4G, CLEC4M, CLEC5A, CLEC7A, CLGN, CLIC5, CLIP2, CLMP, CLPS, CLSTN2, CLSTN3, CLU, CLUL1, CMC1, CNDP1, CNP, CNPY4, CNTN1, CNTN2, CNTN3, CNTN4, CNTN5, CNTNAP2, CNTNAP4, COCH, COL15A1, COL18A1, COL1A1, COL24A1, COL28A1, COL2A1, COL3A1, COL4A1, COL5A1, COL6A3, COL9A1, COLEC12, COMMD1, COMP, COMT, COQ7, CPA1, CPA2, CPA4, CPB1, CPB2, CPE, CPM, CPOX, CPPED1, CPQ, CPTP, CPVL, CPXM1, CPXM2, CR1, CR2, CRACR2A, CRADD, CREG1, CRELD1, CRELD2, CRH, CRHBP, CRIM1, CRIP2, CRIPTO, CRISP2, CRISP3, CRNN, CRTAC1, CRTAM, CRYBB1, CRYGD, CRYM, CRYZL1, CSF1, CSF1R, CSF2, CSF2RB, CSF3, CSF3R, CSPG4, CST1, CST3, CST5, CST6, CST7, CSTB, CTBS, CTF1, CTHRC1, CTRB1, CTRC, CTRL, CTSB, CTSC, CTSD, CTSE, CTSF, CTSH, CTSL, CTSO, CTSS, CTSV, CTSZ, CWC15, CX3CL1, CXADR, CXCL1, CXCL10, CXCL11, CXCL12, CXCL13, CXCL14, CXCL16, CXCL17, CXCL5, CXCL6, CXCL8, CXCL9, CYB5R2, CYTL1, DAG1, DAPK2, DAPP1, DARS1, DBH, DBI, DBN1, DBNL, DCBLD2, DCC, DCN, DCTD, DCTPP1, DCXR, DDAH1, DDC, DDHD2, DDI2, DDT, DECR1, DGCR6, DHRS4L2, DKK1, DKK3, DKK4, DKKL1, DLK1, DLL1, DMP1, DNAJA4, DNAJB1, DNAJB14, DNAJB6, DNAJC21, DNAJC6, DNER, DNM1, DNMBP, DNPEP, DNPH1, DOC2B, DOK2, DPEP1, DPEP2, DPP10, DPP4, DPP6, DPP7, DPT, DPY30, DRAXIN, DRC8, DSC2, DSCAM, DSG2, DSG3, DSG4, DTD1, DTNB, DTX3, DTYMK, DUSP13B, DUSP29, DYNLT1, EBAG9, ECE1, ECHDC3, ECHS1, ECI2, ECM1, EDAR, EDDM3B, EDF1, EDIL3, EDN1, EFCAB14, EFEMP1, EFHD1, EFNA1, EFNA4, EGF, EGFL7, EGFLAM, EGFR, EGLN1, EHBP1, EHD3, EIF2AK2, EIF2AK3, EIF4G3, EIF5, ELN, ELOA, ENAH, ENDOU, ENG, ENO1, ENO2, ENO3, ENPEP, ENPP2, ENPP5, ENPP6, ENPP7, ENSA, ENTPD2, ENTPD5, ENTPD6, ENTR1, EPGN, EPHA1, EPHA2, EPHA4, EPHB4, EPHB6, EPHX2, EPO, EPPK1, EPS8L2, ERBB2, ERBB3, ERBB4, ERC2, EREG, ERI1, ERMAP, ERN1, ERP44, ESAM, ESM1, ESYT2, EVI5, EXTL1, EZR, F10, F11, F11R, F12, F13B, F2, F2R, F3, F7, FABP1, FABP2, FABP3, FABP4, FABP5, FABP6, FABP9, FADD, FAM13A, FAM171B, FAM20A, FAM3B, FAM3C, FAM3D, FAP, FARSA, FAS, FASLG, FBLN2, FBN2, FBP1, FCAMR, FCAR, FCER1A, FCER2, FCGR2A, FCGR2B, FCGR3B, FCN1, FCN2, FCRL1, FCRL2, FCRL3, FCRL5, FCRL6, FCRLB, FDX1, FES, FETUB, FGA, FGF2, FGF21, FGF23, FGF5, FGFBP1, FGFBP2, FGFBP3, FGFR2, FGFR4, FGL1, FGR, FHIT, FIS1, FKBP1B, FKBP4, FKBP5, FKBP7, FLRT2, FLT3, FLT3LG, FLT4, FN1, FNDC1, FNTA, FOLH1, FOLR1, FOLR2, FOLR3, FOXJ3, FOXO1, FRZB, FSHB, FST, FSTL1, FSTL3, FTCD, FUCA1, FUOM, FURIN, FUT8, FXN, FXYD5, GAL, GALNT10, GALNT2, GALNT3, GALNT5, GALNT7, GART, GAS2, GAS6, GASK1A, GATD3, GBP1, GBP2, GBP4, GC, GCHFR, GCLM, GCNT1, GDF15, GDNF, GFAP, GFER, GFRA1, GFRA2, GFRA3, GFRAL, GGACT, GGCT, GGH, GGT1, GGT5, GHR, GHRL, GIMAP7, GIMAP8, GIP, GIPC2, GIPC3, GIT1, GLB1, GLO1, GLRX, GLRX5, GLT8D2, GM2A, GMFG, GMPR, GMPR2, GNAS, GNLY, GNPDA1, GNPDA2, GOLGA3, GOLM2, GORASP2, GOT1, GP1BA, GP1BB, GP2, GP5, GP6, GPA33, GPC1, GPC5, GPD1, GPHA2, GPIHBP1, GPNMB, GPR158, GPR15LG, GPR37, GPRC5C, GRAP2, GRHPR, GRIK2, GRK5, GRN, GRP, GRPEL1, GSN, GSR, GSTA1, GSTA3, GSTM4, GSTP1, GSTT2B, GUCA2A, GUSB, GZMA, GZMB, GZMH, HADH, HAGH, HAVCR1, HAVCR2, HBEGF, HBQ1, HBZ, HCLS1, HDDC2, HDGF, HDGFL2, HEBP1, HEG1, HEXIM1, HGF, HGFAC, HIP1, HIP1R, HJV, HMBS, HMCN2, HMOX1, HMOX2, HNMT, HPCAL1, HPGDS, HPSE, HRC, HRG, HS1BP3, HS3ST3B1, HS6ST1, HSBP1, HSD17B14, HSDL2, HSPA2, HSPB1, HSPB6, HSPG2, HYAL1, HYOU1, ICAM1, ICAM2, ICAM3, ICAM4, ICAM5, ICOSLG, IDI2, IDO1, IDUA, IFI30, IFIT3, IFNAR1, IFNG, IFNGR1, IFNGR2, IFNL1, IFNLR1, IGDCC4, IGF1R, IGF2R, IGFBP1, IGFBP2, IGFBP3, IGFBP4, IGFBP6, IGFBP7, IGFBPL1, IGHMBP2, IGSF21, IGSF3, IGSF8, IGSF9, IL10, IL10RA, IL10RB, IL12RB1, IL15RA, IL16, IL17C, IL17D, IL17F, IL17RA, IL17RB, IL18, IL18BP, IL18R1, IL19, IL1R1, IL1R2, IL1RAP, IL1RN, IL20RB, IL22, IL22RA1, IL2RA, IL31RA, IL32, IL33R, IL34, IL36A, IL36G, IL36R, IL4R, IL5RA, IL6R, IL6ST, IL7, IL7R, IMMT, IMPA1, ING1, INHBB, INHBC, INPP1, INPP5D, INSL4, INSL5, INSR, IPCEF1, IQGAP2, IRAK4, ISLR2, ISM1, IST1, ITGA11, ITGA2, ITGA5, ITGA6, ITGAL, ITGAM, ITGAV, ITGB2, ITGB5, ITGB6, ITGB7, ITGBL1, ITIH1, ITIH3, ITIH4, ITIH5, ITPA, ITPR1, JAM2, JAM3, JPT2, KAZALD1, KDR, KEL, KHK, KIAA0319, KIF1C, KIFBP, KIR2DL3, KIR2DS4, KIR3DL1, KIR3DL2, KIRREL2, KIT, KITLG, KLB, KLK1, KLK10, KLK11, KLK12, KLK13, KLK14, KLK15, KLK3, KLK4, KLK6, KLK7, KLK8, KLKB1, KLRB1, KLRD1, KLRF1, KLRK1, KRT18, KRT19, KRT5, KYAT1, KYNU, LACRT, LACTB2, LAG3, LAIR1, LAIR2, LAMA4, LAMB1, LAMP1, LAMP3, LAP3, LAT, LAT2, LATS1, LAYN, LBP, LCAT, LCN15, LCN2, LCP1, LDLR, LDLRAP1, LECT2, LEFTY2, LEPR, LGALS1, LGALS3, LGALS3BP, LGALS4, LGALS8, LGALS9, LGMN, LHB, LHPP, LIF, LIFR, LILRA2, LILRA5, LILRA6, LILRB1, LILRB2, LILRB4, LILRB5, LIPF, LMNB1, LMNB2, LMOD1, LONP1, LPA, LPCAT2, LPL, LPO, LRCH4, LRG1, LRIG1, LRIG3, LRP11, LRPAP1, LRRC25, LRRC37A2, LRRC38, LRRFIP1, LRRN1, LRTM2, LSP1, LTA4H, LTBP2, LTBP3, LTBR, LUZP2, LXN, LY6D, LY75, LY9, LY96, LYAR, LYPD3, LYPD8, LYSMD3, LYVE1, LYZL2, LZTFL1, MAD1L1, MAMDC2, MAMDC4, MAN1A2, MAN2B2, MANF, MANSC4, MAP2, MAP2K1, MAP4K5, MAPK13, MAPK9, MAPKAPK2, MARCO, MASP1, MATN2, MATN3, MAVS, MAX, MB, MBL2, MCAM, MCEE, MCEMP1, MCFD2, MDGA1, MDH1, MDK, MECR, MEGF10, MEGF11, MEGF9, MELTF, MEP1A, MEP1B, MEPE, MERTK, MESD, MET, METAP1D, MFAP4, MFGE8, MGLL, MGMT, MIA, MICALL2, MIF, MILR1, MINDY1, MINK1, MITD1, MLN, MME, MMP1, MMP10, MMP12, MMP13, MMP3, MMP7, MMP8, MMP9, MMUT, MNDA, MOCS2, MPHOSPH8, MPI, MPO, MRC1, MRI1, MSLN, MSMB, MSR1, MSRA, MST1, MSTN, MTHFD2, MTHFSD, MTIF3, MTR, MTSS1, MTUS1, MUC13, MUC16, MUC2, MVK, MXRA8, MYBPC2, MYDGF, MYO9B, MYOC, MYOM2, MYOM3, MZB1, NAA80, NAAA, NADK, NAGA, NAGK, NAGPA, NAMPT, NAP1L4, NAPRT, NCAM1, NCAM2, NCAN, NCF2, NCR1, NCR3LG1, NCS1, NECTIN1, NECTIN2, NECTIN4, NELL1, NELL2, NEO1, NEXN, NFASC, NFATC1, NFE2, NFKB1, NFKBIE, NFU1, NHERF1, NHERF2, NHLRC3, NID1, NID2, NINJ1, NIT1, NIT2, NME3, NMI, NMNAT1, NOMO1, NOS1, NOS2, NOS3, NOTCH1, NOTCH2, NOTCH3, NPC2, NPDC1, NPHS1, NPL, NPPB, NPPC, NPTX1, NPTX2, NPTXR, NPY, NRCAM, NRP1, NRP2, NRTN, NSFL1C, NT5C, NT5C3A, NT5E, NTF3, NTRK2, NTRK3, NUB1, NUCB2, NUDT16, NUDT2, NUDT5, NUMB, NXPH3, OBP2B, OCLN, ODAM, OGA, OGFR, OGN, OLFM4, OLR1, OMD, OMG, OMP, OPLAH, OPTC, ORM1, OSCAR, OSM, OSMR, OSTN, OTOA, OXCT1, OXT, P4HB, PACS2, PADI2, PADI4, PAEP, PAFAH2, PAG1, PALM, PALM2AKAP2, PAM, PAMR1, PAPPA, PARD3, PARK7, PARP1, PAXX, PBLD, PBXIP1, PCBD1, PCBP2, PCDH1, PCDH12, PCDH17, PCDH7, PCDH9, PCDHB15, PCOLCE, PCSK7, PCSK9, PDCD1, PDCD1LG2, PDCD5, PDCD6, PDE5A, PDGFA, PDGFC, PDGFRA, PDGFRB, PDIA3, PDIA4, PDIA5, PDLIM7, PDZD2, PDZK1, PEAR1, PEBP1, PECAM1, PECR, PENK, PEPD, PER3, PF4, PFKFB2, PGA4, PGD, PGF, PGLYRP1, PGLYRP2, PGLYRP4, PHACTR2, PHLDB1, PHYKPL, PI16, PI3, PIBF1, PIGR, PIK3AP1, PIK3IP1, PILRA, PILRB, PINLYP, PKD1, PKD2, PKLR, PKN3, PLA2G10, PLA2G15, PLA2G1B, PLA2G2A, PLA2G4A, PLA2G7, PLAT, PLAU, PLAUR, PLB1, PLCB2, PLEKHO1, PLG, PLIN3, PLPBP, PLSCR3, PLTP, PLXDC1, PLXDC2, PLXNA4, PLXNB2, PM20D1, PMM2, PMS1, PMVK, PNLIPRP1, PNLIPRP2, PNMA1, PODXL, PODXL2, POMC, PON1, PON2, PON3, POSTN, PPCDC, PPIE, PPL, PPM1F, PPME1, PPP1R14A, PPP1R14D, PPP2R5A, PRAP1, PRCP, PRDX1, PRDX2, PRDX3, PRDX5, PRDX6, PRELP, PRG2, PRG3, PRKAB1, PRKAR2A, PRKD2, PRKG1, PRND, PROC, PROCR, PROK1, PROS1, PRR4, PRRT3, PRSS2, PRSS22, PRSS27, PRSS53, PRSS8, PRTFDC1, PRTG, PRTN3, PSAP, PSAPL1, PSCA, PSG1, PSMD9, PSME1, PSME2, PSMG4, PSRC1, PSTPIP2, PTGDS, PTGES2, PTGR1, PTH1R, PTK7, PTN, PTPRB, PTPRC, PTPRF, PTPRH, PTPRK, PTPRM, PTPRN2, PTPRR, PTPRS, PTPRZ1, PTS, PTX3, PVALB, PVR, PXDNL, PXN, PYDC1, PYY, PZP, QDPR, QPCT, QSOX1, RAB11FIP3, RAB2B, RAB44, RAB6A, RABEP1, RABEPK, RABGAP1L, RAD23B, RALB, RALY, RANBP1, RAPGEF2, RARRES1, RARRES2, RASSF2, RBKS, RBM17, RBP1, RBP2, RBP5, RBP7, RBPMS2, RECK, REEP4, REG1A, REG1B, REG3A, REG3G, REG4, RELT, REN, RET, RETN, RGMA, RGMB, RHOC, RIDA, RIGI, RILP, RILPL2, RLN2, RNASE1, RNASE10, RNASE3, RNASE4, RNASE6, RNASEH2A, RNASET2, RNF149, RNF43, ROBO1, ROBO2, ROBO4, ROR1, RPA2, RPE, RPL14, RRM2, RRM2B, RSPO1, RSPO3, RTBDN, RTN4IP1, RTN4R, RWDD1, S100A11, S100A12, S100A13, S100A14, S100A16, S100A3, S100A4, S100P, SAA4, SAMD9L, SAT2, SAXO6, SBSN, SCAMP3, SCARA5, SCARB2, SCARF1, SCARF2, SCG2, SCG3, SCGB1A1, SCGB3A1, SCGB3A2, SCGN, SCLY, SCN4B, SCP2, SCPEP1, SCRG1, SCRN1, SDC1, SDC4, SDCCAG8, SDHB, SDK2, SEC31A, SEL1L, SELE, SELENOP, SELL, SELP, SELPLG, SEMA4D, SEMA6C, SEMA7A, SEPTIN8, SEPTIN9, SERPINA1, SERPINA11, SERPINA12, SERPINA3, SERPINA4, SERPINA5, SERPINA6, SERPINA9, SERPINB1, SERPINB5, SERPINB6, SERPINB8, SERPINB9, SERPINC1, SERPIND1, SERPINE1, SERPINE2, SERPINF1, SERPINF2, SERPING1, SERPINH1, SERPINI1, SERPINI2, SESTD1, SETMAR, SEZ6, SEZ6L, SEZ6L2, SF3B4, SFRP1, SFRP4, SFTPA1, SFTPA2, SFTPD, SGSH, SH2B3, SH3BP1, SH3GLB2, SHBG, SHH, SHISA5, SHMT1, SHPK, SIAE, SIGLEC1, SIGLEC10, SIGLEC6, SIGLEC7, SIGLEC8, SIGLEC9, SIL1, SIRPA, SIRPB1, SIRT2, SKAP1, SLA2, SLAMF1, SLAMF6, SLAMF7, SLAMF8, SLC16A1, SLC27A4, SLC39A14, SLC39A5, SLC4A1, SLIT2, SLITRK1, SLITRK6, SLMAP, SLURP1, SMAD3, SMARCA2, SMOC1, SMOC2, SMPD1, SMPD3, SMPDL3A, SNAP25, SNAP29, SNCA, SNCG, SNED1, SNX15, SNX18, SNX2, SNX9, SOD1, SOD3, SORBS1, SORCS2, SORD, SORT1, SOST, SPAG1, SPARC, SPARCL1, SPESP1, SPINK1, SPINK2, SPINK4, SPINK5, SPINK6, SPINK8, SPINT1, SPINT2, SPINT3, SPOCK1, SPON1, SPON2, SPP1, SPRED2, SPRR3, SPRY2, SPTLC1, SRP14, SSC4D, SSC5D, ST13, ST3GAL1, ST6GAL1, STAB2, STAMBP, STAT2, STC1, STC2, STK4, STX16, STX4, STX7, STX8, STXBP1, SUGP1, SULT1A1, SULT2A1, SUMF1, SUMF2, SUOX, SUSD1, SUSD2, SUSD4, SUSD5, SV2A, SWAP70, TAB2, TACC3, TACSTD2, TAFA5, TALDO1, TANK, TARBP2, TBC1D17, TBC1D23, TBCA, TBCB, TBCC, TCL1A, TCN1, TCN2, TCTN3, TDP1, TDRKH, TEF, TEK, TEX101, TF, TFF1, TFF2, TFF3, TFPI, TFPI2, TFRC, TG, TGFA, TGFB1, TGFB2, TGFBI, TGFBR1, TGFBR2, TGFBR3, TGM2, TGOLN2, THBD, THBS2, THBS4, THOP1, THPO, THSD1, THTPA, THY1, TIE1, TIGAR, TIGIT, TIMD4, TIMM10, TIMP2, TIMP3, TIMP4, TINAGL1, TIPE2, TJAP1, TK1, TLR1, TLR3, TLR4, TMED8, TMEM106A, TMEM132A, TMEM25, TMPRSS11D, TMPRSS15, TMPRSS5, TMSB10, TNC, TNFAIP2, TNFAIP8, TNFRSF10A, TNFRSF10B, TNFRSF10C, TNFRSF11A, TNFRSF11B, TNFRSF12A, TNFRSF13B, TNFRSF13C, TNFRSF14, TNFRSF17, TNFRSF19, TNFRSF1A, TNFRSF1B, TNFRSF21, TNFRSF4, TNFRSF6B, TNFRSF8, TNFRSF9, TNFSF10, TNFSF11, TNFSF12, TNFSF13, TNFSF13B, TNFSF14, TNFSF8, TNIP1, TNN, TNR, TOP2B, TOR1AIP1, TP53, TP53I3, TPK1, TPMT, TPP1, TPPP3, TPSAB1, TPSD1, TRAF2, TRDMT1, TREH, TREM2, TREML2, TRIM21, TRIM25, TRIM5, TRIM58, TSC22D1, TSPAN1, TSPAN15, TSPAN8, TSPYL1, TST, TTF2, TTR, TWF2, TXN, TXNDC15, TXNDC5, TXNDC9, TXNRD1, TYMP, TYRO3, TYRP1, UBAC1, UBE2L6, ULBP2, UMOD, UNC5D, UNG, UPB1, UROD, UROS, USP28, USP8, UXS1, VAMP5, VAMP8, VASH1, VASN, VAT1, VAV3, VCAM1, VCAN, VCPKMT, VEGFA, VEGFB, VEGFC, VGF, VIT, VMO1, VNN1, VNN2, VPS4B, VSIG10, VSIG10L, VSIG2, VSIR, VSNL1, VSTM1, VSTM2L, VTCN1, VTI1A, VWA1, VWC2, VWC2L, VWF, WARS1, WASF1, WASF3, WASHC3, WFDC1, WFDC12, WFDC2, WFIKKN1, WFIKKN2, WIF1, WNT9A, WWP2, XCL1, XRCC4, YAP1, YES1, YJU2, YOD1, ZBP1, ZBTB16, ZBTB17, ZFYVE19, ZP3, ZPR1
Column: 12916_2025_3848_MOESM1_ESM.xlsx-S6-Unnamed_1

Paper: PMC11752817 (part 2 of 3)
